Paper: PMC4732874
Source: Rummagene, which extracts columns of genes from supplementary tables. Genes are given as human symbols even where the study used another organism, and not in the table's order.

Column: v1.xml-Table_1-Gene
Genes (5): GAPDH, IL10, IL18, IL4, IL6
